Paper: PMC8027678
Gene lists read by software from the paper's tables and supplementary files (Rummagene). Names were converted to human gene symbols, whatever the organism studied; row order is not kept.

Column: 41418_2020_643_MOESM5_ESM.xlsx-0_5_kPa-Unnamed_1
Caption: with increasing stiffness, which proved to have limited (soft: 0.5 kPa) or high (stiff: 6**4**)  Supplementary Table 4
Genes (2039): GAB4, MOB3B, CNTNAP3B, PNMA2, PKP1, CFAP44, IGFBP5, CTNNA2, ODC1, TESC, RGS5, GH2, ANGPTL4, IRX2, ETNPPL, FIGNL2, IZUMO2, IFIT3, SYT12, HLA-DRA, ZMAT1, SHISA2, MEF2B, PKLR, EDIL3, WDR35, ARHGAP30, FANK1, NOP16, ADRA1A, ERBB4, CPT1A, DLL1, GOLGA8S, H2AC17, SLC9A3, THBS3, ZNF785, ALDH1A1, EEF1A2, CP, LUZP2, IRAK4, PDIA2, PDE1B, CTRC, BMP4, ZNF429, ZNF823, SMIM24, TLL1, CLIC6, MICB, MB, HSFX1, EPHA2, VENTX, COL5A2, S1PR1, PROX1, SCD5, ZNF280D, ZIC3, GOLGA6D, HLA-DRB5, GPRASP3, NGFR, TAGLN, MOXD1, TMEM177, SPIN2B, APCDD1L, EMILIN3, TCL1B, SRXN1, RNASEL, THNSL2, PIGW, MROH5, CHAC2, OAF, ACTN2, KIAA0825, MADCAM1, CTBS, RTN1, GRM5, ID3, RAB40B, C4BPB, TGFB2, GULP1, TUBB8, MAFB, HTN1, DPEP3, RAB17, GSAP, ZNF467, TDRP, CUL7, GJA4, CDK14, IAH1, ZNF563, ZNF229, GPRASP1, PHACTR2, SLC6A1, H2BC11, PLXNA4, KLHL14, FGF18, HTRA3, TOX2, KIRREL2, TJP3, C12orf56, DHFR, CFAP20DC, METTL1, HSPA12B, NCAM2, VSTM5, GDA, SPRY3, RUNDC3B, RELL2, PRTG, INKA1, HS3ST5, RASD2, HSPB7, DEGS2, LRRC69, NEURL1, IL17D, IGFBP7, TBC1D8B, PUS1, GUCY1B1, GPRIN3, TEX13B, ONECUT1, ZNF862, KRTAP5-11, PTGR3, CTSO, CMKLR2, ATP8B3, ZNF587B, NEFL, UFSP1, SLC35D3, TBX22, RRP1, ZNF726, PPAN, CCDC80, NFATC4, C1QTNF1, IRF2BPL, HHEX, THBD, SCRT2, ITGA7, PCDH17, ZNF391, CXCL16, SAMD13, KCNH2, SYCE2, PSMB10, GCSAM, BCL3, BAIAP3, SEMA3G, NAP1L3, SAMD15, LINGO2, RASGRF1, SYNPO2, NRP1, SMIM14, SAXO4, ELMOD1, PHF24, MAGEA4, PNRC1, PAK3, SLC34A2, TRPC4, SLC1A3, EMILIN2, ZNF582, EVPL, ENTPD2, TCF12, KANK3, ADM, RAPGEF5, POU3F2, PCDH10, GPC2, ARHGEF37, MAGI2, PLOD2, HSPA5, ARRDC2, SPDYE9, PTGS2, YPEL2, CREG2, PTPRB, ARSD, EPHA7, JUN, FJX1, CFAP69, ZCCHC18, FNDC11, SORBS2, ZMYND12, CISH, TIMP4, ZNF506, SMIM1, EFCAB13, SEMA4G, UCN, PIK3R1, RPRM, HSD17B14, OSCAR, ATP2B4, TRPV4, CIDEB, IRX3, PTCH1, ECEL1, TSGA10IP, ZFP2, BCL2L10, INSIG2, EMID1, MT1F, B3GALT4, IL13RA1, ZNF253, STEAP1B, ZBTB2, ERFE, SLC38A3, NIPA1, SYT7, KCNAB1, TBC1D26, HCLS1, MAOB, SULT2B1, APLP1, GSTT2B, GFRA1, CDA, F2RL1, POLR1G, AIPL1, SGMS1, FAIM2, GJA1, EXTL1, CHST8, ZC3H6, ANKRD35, SCG5, CYP2C8, NEBL, CACNB4, ETNK2, KCNH5, SEC14L4, PRDM14, PRODH, C6orf132, PPP2R2B, CCNE2, SUSD4, TRIM6-TRIM34, PALM2AKAP2, GNB3, HPN, IFI16, ACOT9, ABCG4, CA4, EPHA8, CHRNB4, DUSP4, SHROOM3, OPRL1, FAM184B, SLA, TRIP6, PCDH19, CMPK2, BNIP3L, DLEC1, TULP1, CALCR, CCDC27, MYRIP, ASCL5, SLC5A6, CYP11A1, SIGLEC15, PLCL2, MAPT, STS, EXOC3L2, ARHGEF15, KIF19, LRRC32, RTL4, FAM124B, ULBP1, ICAM4, TRIM58, CDC42EP5, AGRN, CDX4, FBXO2, BAG1, FIBIN, TMOD1, STBD1, SYTL2, STAT5A, DQX1, MYBBP1A, TMEM45B, ALG1, GIPC3, LONRF2, EPHB3, ZNF585B, BCO1, RAMP3, LYN, NMU, OTUD6B, ZNF232, ODAD4, CYGB, CCDC39, SLC36A2, ASIC4, BST1, CLTRN, PNMT, IFI27, WNT8B, SPIN2A, PLEKHA2, GUCY2D, SHISAL1, SPIN4, ANO7, ADRA2A, AIFM3, PFKFB4, CACNA1I, GOLGA6B, STK32A, CD86, C16orf86, KDM3A, CACNG4, CFAP43, RAC2, MLKL, KCTD19, SATB2, DAZL, GCOM1, OR2H2, HSF2BP, CD19, PLXDC1, PEDS1-UBE2V1, NELL1, LHX4, RHOV, ARFGAP3, ZNF677, FOXN4, PIK3IP1, XG, SLC29A4, KLF11, SESN3, NFKBIZ, ZNF626, INPP5F, PIGZ, DYSF, SLC25A53, OPCML, TMT1B, CYP2R1, GPR85, IER3, CD177, PCDHA12, MTCL3, FOXL2NB, RAI14, PARVG, N4BP2L1, SLC38A5, PYCR3, CCDC177, ZNF717, CMTM1, SMIM3, CRYL1, PLA2G6, CCNA1, RASSF9, ATP1B2, SLC7A10, CHRNA3, RIBC1, KISS1R, BHLHE40, TTPA, MAGEL2, SMIM26, EDA2R, NFIA, FZD2, TMEM62, KBTBD12, KDR, ELN, CD70, LIMCH1, SHC2, MAP10, RRP12, BMP2, GRB7, C17orf107, CALHM1, CCN1, WNT5B, HS3ST3B1, GALNT8, PDZRN3, GFOD1, SDF2L1, ACTA1, ZNF300, SLC6A15, PVALB, FILIP1, GCNT4, IL6R, PNMA8B, NR5A2, BEST1, FAT4, PTPN14, ISLR, RTL9, STARD10, NR1I2, SGK1, TBC1D8, CYP27A1, HECW1, SLC2A1, PRSS35, COL9A2, CEP19, TRIM54, ZNF132, FABP3, SYT10, JAKMIP2, APC2, CITED1, PLA2G2A, OSGIN1, PARM1, URB2, KLHL24, P3H2, TSPAN4, CILP2, FOXJ1, PINK1, GARIN2, CFAP77, NEU4, P2RX5, TMEM233, MRM1, ADCY8, AHNAK2, SYNPR, PTGS1, TBX5, FAM86B1, MYCBPAP, GPAT2, CD247, NFE2, LEFTY2, DDIT4, TFAP2C, NDUFAF1, ETV5, NCOA5, PTH2R, GJB3, CAMK1, CRTAC1, TOX, DUSP2, HS3ST2, ADAMTSL1, P2RX2, RIPK1, APOBEC3F, DYNC1I1, TTLL1, CASK, UGT3A1, ATP12A, TBC1D10C, NPTXR, RBP7, CARMIL3, SHISA9, MLXIPL, ADGRF3, ZNF649, PDE4A, EFHD1, C2orf72, TESMIN, BEX5, H4C14, AHSP, ZNF486, SSPN, IGFBP2, HES1, SPON1, GABRA2, PGAM2, NIP7, MYH3, ZNF395, HPDL, ARHGAP22, USH1C, GOLGA8H, CD302, FBXL22, PCOLCE, RAI2, AFAP1L2, ACOXL, GAS2, B3GNT7, SRSF2, ZNF44, GLS2, STAC, TMEM150C, DCLK1, HMOX1, NCAN, TACSTD2, AGPAT3, PPP1R1B, MXRA5, SAMD14, CCDC160, NTNG2, ELFN2, SYT11, MMEL1, PNO1, KCNS1, ABTB1, DOK7, RIT2, C3orf70, MAN1A1, SLC25A24, TMEM238, PNMA5, FAM174B, FAM20A, MTMR11, ADGRL4, RADIL, TTN, SYDE1, ORAI3, ZDHHC9, PABPC1L2A, PLAAT5, SPINK5, PMAIP1, ADM5, C1QTNF9B, MMP19, JPH1, NKX3-1, MACROH2A2, CRHR1, GPR141, SLC10A4, KCNN3, PRDM16, CACNA1F, DUSP10, DKKL1, FRMD3, ARID5A, TNFSF11, CSMD1, WDR97, CUZD1, LMOD1, LGALS1, IDO1, AGAP2, ANKRD37, RIPOR1, PHETA2, GFRA2, SLC16A3, AKNA, CTRL, FOXA2, TPBGL, NXPH4, ANGPT1, HES7, PRRG1, CPNE8, ZFP3, DTX1, KLHL13, APCDD1, ANO1, VSIR, SKIDA1, PCDHGA10, EBNA1BP2, GRM8, OTX1, WDPCP, MEIOB, DES, IRF5, CA6, DLL3, NKX3-2, SMC1B, PIWIL4, RBM46, DEF6, ERN2, ACTR3C, ACRV1, P4HA2, ATOH7, KBTBD8, TRIM22, MISFA, CTNNA3, NHLRC4, OLFML3, RBAK-RBAKDN, ATP2B2, PPIAL4C, KLK10, ASB2, MAFA, WDR49, FAT2, CBX4, GPC5, CACNG6, CAMK2N1, INPP5J, ATP10A, CDKN1C, FBXL16, CFAP53, MAP3K13, SEMA3C, SHD, CPNE5, MTAP, GPM6B, ZNF266, GBP4, TRANK1, LOXL4, SLITRK6, YY2, GRIK3, COL8A2, PCDHA10, EFCAB12, EVA1A, SIAH2, LHFPL6, FHDC1, RNF212, BTG2, LRRN3, AQP5, CHRNA4, MDGA1, SOX15, NRGN, ICAM1, NPHS1, CXCL5, SPOCD1, ZNF528, CLIP2, ZKSCAN1, CFAP96, SLC30A10, SLFN12, CDH26, FNDC5, PHF6, NCAM1, FBLN7, SEMA4A, COX6B2, HRC, TMEM178A, LMNTD2, MGAT5B, PCDHGB2, STMN2, PDE3A, ZNF248, FUOM, RUNX2, ZNF878, DCC, PADI3, CASTOR1, CCDC63, CAPN11, CCDC152, GAS6, ST8SIA4, ITPKA, CERCAM, NR4A2, DUSP15, SV2B, ZNF844, TMEM229B, JAG2, SH3RF3, BMP8B, TP53INP1, SLC1A4, GUCA1A, ERRFI1, NKX1-2, SOCS3, SGCD, CHST1, TEF, DNAH10, GRM4, TRPV2, DRC4, AQP3, SLC39A8, CAVIN3, RDM1, PPP1R3C, BMP7, DYNC2H1, DDIT4L, DHDH, KCNIP1, HTR7, ATP2C2, PIPOX, VAMP5, PSORS1C1, REPS2, MORC4, SPSB1, TCP10L, ISL2, TPM1, AFP, POMC, C1QTNF4, SHISA6, MATN3, RUMY3, LHFPL1, ADAMTS6, CRACDL, CLUL1, ADCY7, ADAM28, PLEKHG1, GRHL3, KCNIP3, H1-0, TMSB15B, BRINP2, G0S2, ZNHIT2, NACAD, ZNF737, DOC2B, RGS10, ZNF385D, POTEE, PITPNM3, PDE11A, H2AC13, SP140L, OSBPL6, NAALADL1, GALNT9, VAV1, PDCD4, ATP2A3, BCAR1, LPAR6, GDF3, KCND3, ABLIM3, SCN8A, NAALADL2, EFNA3, SNAI2, PTK7, CCDC92, SCUBE3, RAB37, ENTPD7, ACVR1C, ZSCAN1, CALCOCO2, COMTD1, RBBP8NL, TPPP, TMEM132C, EBF3, TNRC6C, PCDH7, FOXB1, ZNF879, DCLK2, CNTN2, TTLL6, MAGEH1, WTIP, FGF7, SERTM2, INKA2, TMEM130, SULT1A3, UBXN8, HACD1, CREBRF, GAD1, PCP4L1, CAT, FZD10, SPDYE5, GRM3, RIMBP3C, CCN2, ZNF841, APOBEC3D, ZBTB42, ZNF436, CYRIA, SDSL, SLFN11, LRRN4, OVGP1, CPLX2, FOXC1, ZNF585A, PODXL, IQSEC2, TEX11, CARD9, TMEM54, ATPSCKMT, RIPK4, CRYZ, MRTO4, HLA-B, TOE1, FA2H, PAK1IP1, ADAMTS9, BMF, ST3GAL5, BCL6B, EEIG2, RBM41, ADGRA2, KCNMB4, LRRC4B, PCDHB5, NPIPA2, EXOSC4, PROK2, PAX9, EOGT, IL11, PCDHA2, TEX19, KLK1, HSD17B8, LRRIQ3, DNAI1, TMEM200B, FSTL5, SERPINE1, DHX37, PLIN4, F12, ARRDC4, HSPA1A, HMGCL, TEX15, NT5DC3, PPP1R3B, ADGRG1, INSM1, SLC7A14, SP6, BBS2, ZC3HAV1L, KREMEN1, RELN, GLIPR1L1, C6orf141, SULT1B1, SLC25A42, PYDC1, QPCT, SCN9A, C16orf89, KANK4, ABCA1, PPM1M, CER1, LATS2, CEP112, CSKMT, ELOVL2, PAX5, GNG12, ABCA5, FAM24B, BCL6, DHRS3, THSD7A, CDH7, PSTPIP1, LAG3, CHPF2, LRRC10B, UTP14A, C2orf78, KIFAP3, VEPH1, FGF2, MCMDC2, MNS1, ODAD3, SOWAHB, CDYL2, TCERG1L, NRXN2, CD53, SLCO2A1, OAS3, ATF3, PCBP4, FN1, PCDHB15, AJUBA, SEPSECS, GPR146, CLUH, NUTM1, TRPM3, BACH2, SLC1A2, EMILIN1, SPINK9, PPP1R3G, ADHFE1, CRIPTO3, TM6SF1, PCED1A, FAM153A, CRACR2A, SPARC, GABRA3, BMP3, VGF, AJAP1, CYP26B1, EBF2, SNCG, DECR1, L3HYPDH, FPR2, PRELID2, IMP4, GOLGA8G, SYCP2L, NDNF, TXNIP, LRFN2, VSNL1, RYR2, RGS11, METTL27, TNNT2, SOX21, SHROOM2, ZNF559-ZNF177, SAXO5, EPS8, CA7, ECHDC3, NOL3, AKAP1, PTGR1, CXXC4, GHRHR, WLS, ATP8B1, MFSD2A, IKZF1, BGN, PPP1R13L, EFNA1, ACTL8, ITIH4, TNNC1, HMX2, SLC16A11, TGFBR3L, KCNN1, MMP11, TMEM221, SH3GL3, TPX2, TMEM182, FAM89A, RAB9B, THAP2, S100A6, PTPRCAP, PEX11G, SHISA3, SLC5A2, SHISA8, ZNF404, TSHZ3, ADAMTS1, PRPS1, QRFPR, PXDC1, AZGP1, NEFH, CSPG5, CNTFR, GPR37, RAB6B, WNT3, CCNP, TRIM69, GUCA1B, ENPP2, ZC3H12B, PIH1D2, VSTM2A, DORIP1, TMEM121, HM13, MID1, UFL1, HLA-DQB1, ARHGAP29, DNAH2, DEMA1, IFITM2, KCNJ2, CLDN5, LOXHD1, TYW3, SLC5A5, CD36, LTB4R2, STRA6, MAB21L3, TLR3, SLCO1A2, CHL1, WDR86, SIM1, ROR2, GNG11, CLMN, TMEM132B, ARHGAP36, ZNF433, A4GALT, GPR153, CRIPTO, SLITRK3, ATP6AP2, BRINP1, ZNF354C, PALM, FLRT1, TBX19, PGM1, RFPL2, TUBB4A, NKD1, NBPF8, CAV1, SULT1C4, ZBTB16, PPFIBP2, PKP2, COL26A1, GRIN1, ALKBH8, CLDN1, SNAP91, LARP7, TSNAXIP1, EFHC2, CXorf38, FLI1, TRDN, TACC1, CNGA1, NPNT, LRRC61, KHNYN, PLAT, MEGF10, COL12A1, DRC2, CDC42EP4, KIF12, SMIM10L2A, ENTREP1, FXYD7, AP5S1, TRPA1, THSD7B, GRK5, COL24A1, DOCK11, POTEI, CHD3, FLT1, S1PR5, CPXM2, SLC38A6, TSPOAP1, RCL1, MGARP, GPR50, LDB2, SPARCL1, PDGFRB, MEI4, KCNB2, MXI1, TRIM38, TUBB2A, REEP6, H6PD, GKAP1, PLCG2, FRMD4A, NEDD9, FNDC4, TEP1, SUPT20HL2, GABRB2, CRAT, PDRG1, DDR2, MBNL2, KLRG1, ALOX5, EDNRB, SALL3, DLC1, CTAGE4, TGFB1, PCDHGB5, NKAIN4, APOBEC3B, UTF1, ZNF738, UBE2QL1, NDP, PIWIL2, GPC3, POTEF, CHRM2, FMO4, CACNA1G, ISLR2, ACSM3, RORA, PPIAL4G, COL13A1, ADCY4, GABRA4, NLRP7, AASS, TBL1X, FMN2, ZBBX, STAC2, EBLN2, UPK1A, MSC, TCEAL3, AZU1, SCIN, ABCC9, GOLGA6A, ST8SIA3, SLC44A3, CA9, MAGIX, NEXN, FAM90A1, ZNF454, CCDC170, SUN2, MAMDC2, SHE, PCDHGB4, CLDN3, PRR22, GADD45B, GOLGA6C, ZC3H11D, DRD3, L1CAM, MICA, TEK, DAAM2, F7, RADX, FTCD, RIPOR2, CBLN3, C1QL1, HCN2, PABPC1L2B, TCEAL2, LMO3, SOCS2, GPSM3, MMP23B, HCK, LRRC3B, THBS1, RIOX2, GRID2IP, LEPR, XPNPEP2, B3GNT9, TIPE3, SYT16, KLHDC7A, ZNF595, HPCAL1, IFIT2, H3C8, PDSS1, SLC17A9, ST8SIA5, ADRA1D, SLC5A12, PRRX2, CHRFAM7A, TPRG1, ICAM5, GOLGA8J, TNFRSF12A, SH2D3A, CCDC146, SOX30, SFXN3, TRIM61, C8orf58, CD1D, PDF, TRABD2B, GALNT4, GABRG1, QNG1, ITGA1, SPAG4, SEZ6, FPGT-TNNI3K, CCDC33, EEPD1, NDRG2, PCDHGA8, WFIKKN1, DUSP8, SLC32A1, GRAMD1C, LAD1, SYNE1, PANX2, SEZ6L, PDE6B, TFCP2L1, SERPINA11, SYT5, CCNG2, PKIB, BORCS8-MEF2B, SYNJ2, DACT3, FBXL20, SCN1A, PCDHGC5, KLK6, CLCNKA, VN1R1, ZNF16, FCRL5, IGDCC3, F13A1, PCDHGC4, GRAMD1A, BHLHE41, SOHLH2, ANK2, SIX6, SARDH, ZNF703, TFPI2, RSPH1, GPR160, TSR1, PCDHGA11, CLEC14A, DDN, KDM6B, ARHGEF25, ADAMTS5, TPO, DPEP1, CRISPLD2, ROBO3, DMTN, TNFRSF9, ITM2A, NTF3, DNAJC22, YAP1, CCL28, SEMG1, NAPSA, ADAMTS17, NOP56, NRXN3, COLEC12, DMGDH, EFEMP1, OVOL1, ZNF594, CRTC3, PSD2, ANKRD65, CSRP1, PSD4, DACH1, CNNM1, CTNS, HCN4, ASIC3, SLC24A3, RERG, SCAPER, CD8A, TNFRSF11A, SYNGR3, ENHO, WDR31, MYOM2, SMTNL2, CFHR3, MVP, LGALS14, DOP1B, ESYT2, MSRB3, WIPI1, ESRP2, CEACAM1, ST8SIA6, TMEM154, ASPG, SULF1, FGF11, VSTM2L, RIMKLA, NRK, TMEM88, KIRREL1, C1QL3, FAM110C, SRSF12, USP9X, SLC8A2, TMEM132E, SUSD2, CRACD, NOS1, NKPD1, SOCS1, PDE4B, CCL2, H4C16, SLC16A6, NOL6, FABP5, UGT1A1, OBI1, DNER, ALPK3, DBH, PIEZO2, FAM131C, FZD1, TMEM178B, THRB, KAZALD1, GPR135, GDPD5, KCNQ1, KCNK2, KCNJ12, KLKB1, UNC5A, SLC25A14, ATAD3B, RXFP1, ADGRE2, TFF3, NDST3, KIAA0408, CCDC172, KREMEN2, BTN3A3, CSDC2, CAPN3, NPAS2, POU3F4, MYC, ZNF667, HDAC9, CD300A, NTN4, CBFA2T3, NUAK1, FEZF1, PLD1, PM20D2, GPR158, TIPE1, LRRC4C, MYOM1, MOGAT3, SDK2, OLIG2, MESP2, ELAVL3, ZNF441, ALOX15B, KCNMB3, RBFOX1, MYT1L, CHODL, FOXL1, ZACN, GJA5, ZMAT4, SLC67A1, PKDCC, CNNM4, TMEM117, GMPR, FZD7, SPATS2L, DOK6, PCDH11X, APOBEC3G, PCDHGB7, PTPN21, LYPD1, PDZK1, PYY, PSORS1C2, GJA3, ECSCR, FADS6, ITGB5, SERPINB9, PCDHA8, NOL12, TNS2, KIF25, TSHZ1, GRWD1, CDKN1A, NCLN, ADGRL3, PLAC1, C1QTNF5, HTR6, GDPD2, C3, EGFR, LARGE2, LY6G5B, SH3PXD2A, EPHA4, SPOCK2, TINCR, WHRN, EHHADH, ITPKB, TMEM47, VWC2, GDF15, ADCY2, MAT2A, ZNF311, ASMT, NOD2, MORN3, SH3KBP1, PTER, FAM181B, NPW, NOG, ARRDC3, TMEM64, CCDC86, RBMS3, FOXL2, EBF4, TTC16, GPR62, ZNF280C, FAM107A, MOV10L1, CAMK1G, NECTIN2, SYTL4, VDR, DUSP26, ZNF699, ZNF680, CCL26, PROS1, ST3GAL1, ARHGAP31, NDRG1, SRR, RFESD, GRPR, RASA4B, CGAS, DGKK, MRPL3, CDH10, HESX1, DRP2, TRAF3IP2, MAP6, PLEKHH2, PDLIM2, INHBE, AKAP3, GABRA1, HYDIN, C5orf58, RUNX3, DENND2D, GPATCH4, TET2, RASGRF2, KEL, CPZ, ACKR3, SPRN, ADGB, SCX, PPFIA4, HNF1B, GPSM2, EME2, MYOZ1, GFRA3, HSH2D, FGFBP3, SNAP25, AMOTL2, TNFSF15, HTR1A, ASTN1, POLR3GL, PCDH11Y, DHRS2, CMKLR1, TNFSF9, TOR4A, GRIK2, BCL2L14, SLC7A4, ZNF516, SLIT3, PLA2G7, PTPRN, POLR3G, ZNF572, APELA, SLCO6A1, ZNF93, SPRY4, UTP20, HS6ST3, ZNF682, CCDC169-SOHLH2, TUBB6, CALCA, PBK, SEC11C, FAM163B, RAB9A, BAHCC1, PNPLA4, CLDN18, RRP9, C22orf42, ANXA3, ZNF829, FBXL6, TCEAL5, ZEB1, CFAP90, PPARGC1B, ZNF883, SPTB, MTHFSD, SMPDL3B, SLC25A48, TLE2, ATP11C, PYGL, PEAK1, SCUBE2, ARSJ, ZNF568, RIPOR3, FGR, SCG2, SACS, NHLH2, ZNF215, RBKS, ARHGAP28, PBXIP1, ZNF843, LRRC17, IL17RD, EDEM1, ZP3, MGLL, IGF2, KCNH7, IRF8, KCTD16, DNAJA4, TMEFF2, GLRA3, PPP1R1A, ALKAL2, PRKN, SMIM29, ARID5B, SLC1A1, SLC14A2, KCNQ5, COL9A3, GPC4, FBP1, RNF43, ANKRD33, LMCD1, LRGUK, LRRN1, ESRRB, UPK3B, HEG1, NR3C1, TMIGD2, FGF13, CORO7-PAM16, GJB2, ZNF135, ID2, DPPA3, GFPT2, CTAGE8, CALHM5, MPPED2, FAM43B, MST1, DGKB, LGR5, CBR3, DYNC2I1, RHOU, CCDC191, PIK3CD, ROBO2, OR52A1, XKR5, CTHRC1, ACRBP, OPRK1, ZNF469, PYGO1, LPL, ERBB2, ZNF69, RYR3, GPD2, NUDT18, TESK2, ANXA2, RIPPLY3, STARD13, ARHGDIG, NFATC1, CYP7B1, CARNS1, MATN4, PEAR1, CCND3, CFAP300, ZNF491, IER5L, TCP11L2, SFN, ERVFRD-1, NFKBIB, FAXDC2, AFF3, SPON2, RFPL1, SCARF2, SLC22A3, RBM24, SNCA, CNRIP1, FAM114A1, TRPV6, ZNF100, ADGRD1, NPM2, ARHGEF33, TRIM9, ZNF442, JAG1, MYL9, AIFM1, PRICKLE1, ADGRB3, BST2, TBX6, RHOB, NKD2, OTX2, NRP2, ECHDC1, CLIP3, ZNF596, TRHDE, SIX1, GAL3ST2, SLC6A3, PCDHA6, CYP2S1, ATXN1, MCTS2, ATRNL1, ZNF160, ELFN1, DRC12, MYO15B, PRR35, MLLT3, TPH1, CD52, LY75, MMP24, ACP5, TMCC3, NRSN1, ALOX15, CYS1, LCTL, CRYGD, FABP6, RPL22L1, ARHGAP42, DNM3, ARHGAP23, CPEB2, C19orf33, GSN, TREX1, SHB, ASXL1, PWWP3B, WDR4, SYDE2, ZNF90, IQSEC3, AIF1, FGD5, FAM199X, HID1, NCMAP, ZNF732, PRCD, MCAM, STAT4, PLXNA2, WIF1, FOXO6, HVCN1, VIPR2, TUNAR, ACSS1, POLR3H, LIME1, IFITM3, ABCG1, LRRC34, MYH2, SLC7A3, PHC2, MAP4K1, HAS1, GJC1, TIMP3, F10, EPOR, FOXK1, TM4SF18, DNAH5, ANKRA2, SLC16A1, NXPH2, SLC4A8, SOX9, PLCD1, PODNL1, AMZ1, CLDN11, ALX1, CORO2B, CNTN4, TSKS, VGLL3, ZNF177, B3GALT1, CALCRL, RAB25, EFR3A, PLPPR1, TWIST2, GABBR1, GSG1, ADA2, DIAPH2, ARL5C, ACVRL1, BCAM, BDKRB2, WDR73, TSPAN18, TLCD2, TNFRSF11B, TRMT61A, NPIPA5, NRCAM, TDRD5, CACNG5, ICAM2, RRAGD, MYL11, LAMP5, CFAP157, SLC35D2, TACR1, BCL2L1, HES4, SERPINB4, MGAT4A, DUSP9, DPH2, LRAT, ZNF619, CASP9, ZNF718, INMT, SYT4, GNA14, KCNJ6, ABHD15, MYT1, PTPRH, EGR2, ARHGEF6, REEP1, ZNF772, PCDHA9, CLU, POLR1B, CABLES1, LIX1L, VPS37D, THEM6, BEND7, H2AC6, LGALS7, PCSK1N, BTBD8, EHBP1L1, CDH23, NRG3, TNFRSF8, ZNF283, BEND4, RIN2, H1-4, BTBD17, SORCS3, CCDC141, PCDH18, PUS7L, IGSF1, PDYN, RRS1, GALNTL6, NFIB, GSG1L, ABCB4, SLC44A5, HS3ST4, OTOGL, PTPRR, LEF1, SOX2, SDC2, EGLN1, FBXO4, DAB1, PLAGL1, LTB4R, SAP18, CD8B, EYS, FAM47E-STBD1, GPR137B, NGEF, ABHD2, LRRC39, SYNPO, ARC, NUAK2, HOPX, ADGRG3, ABCC8, NALCN, SP140, UNC93A, CYP2J2, ARHGEF28, YPEL1, SPDYE11, BNIP3, CHP2

Column: 41418_2020_643_MOESM7_ESM.docx-0-Gene
Caption: Supplementary Table 6
Genes (8): POU5F1, MESP1, NANOG, TBXT, EOMES, GAPDH, AMOT, SOX2
